Paper: PMC13673828
Gene lists read by software from the paper's tables and supplementary files (Rummagene). Names were converted to human gene symbols, whatever the organism studied; row order is not kept.

Column: v1.xml-Table_1-Antibody_Name
Genes (6): CD4 CD19 CD14 PTPRC CD8A FCGR3B

Column: v1.xml-Table_2-Antibody_Name
Genes (14): KRT19 COL4A1 CTLA4 CD8A CEACAM8 FOXP3 CD68 PDPN PECAM1 COL1A1 FAP CD4 PTPRC ACTA2
